Paper: PMC4029809
Gene lists read by software from the paper's tables and supplementary files (Rummagene). Names were converted to human gene symbols, whatever the organism studied; row order is not kept.

Column: pone.0097772.s003.xls-Sheet1-Unnamed_2
Caption: **File S3**  iTRAQ data. This file contains the expression ratios of control versus SDS-treated for all of the proteins identified within each iTRAQ experiment, where data was available. P-values and co-efficient of variation of the expression ratios across all 18 iTRAQ experiments are also shown.(XLS)  Click here for additional data file
Genes (524): ADH1B, ANXA2, UBA52, LGALS1, FLNB, SERPINH1, SLC25A6, RPLP1, PPIB, HSPD1, TPM3, CSTB, ADH1A, ECH1, SEC23B, PGK1, CS, ARG1, PHB1, UBA6, KRT5, IDH2, GNAT2, GANAB, DSG1, AZGP1, NDUFA10, LUM, HSPA1A, CTSD, KRT13, SERPINA3, ALDH1A1, ALDH2, A2M, DSP, NEDD8, EHD3, LDHA, POF1B, ACSL1, SERPINB8, KNG1, XRCC5, TALDO1, EIF5AL1, PRSS1, ACTA2, CD44, GSS, TF, LMNB2, RAB8A, ARL6IP5, EHD2, C8B, ACTR2, CP, SLC25A5, GDI2, VASP, HNRNPD, HSPA2, CLEC3B, KRT77, RPS20, AK1, AP1B1, PSMD6, SOD3, EPHX2, NDUFV1, ANXA6, SLC25A3, CKAP4, CAND1, TAGLN, UBC, ORM1, PKM, ACTN4, TPM1, TUBA1A, NEFL, ATP5F1C, OR1L6, PLIN3, SNX1, S100A10, NEFM, S100A7, GC, AHNAK, H4C1, ASS1, CSRP1, SLC8A1, H2BC14, RIC8A, ARHGDIA, COL2A1, HNRNPA2B1, ORM2, LGALS3, KRT19, COL14A1, H1-3, MAP3K8, CFL1, MYH14, EIF3K, SURF4, TCP1, SYNCRIP, CFB, ESD, MYH11, TUFM, PAICS, DCN, KRT74, TNXB, ANXA1, S100A14, LGALS7, ANKS1B, PRDX6, COX6A1, AMBP, AK2, GGH, KRT1, MYL9, HBB, TLN1, PCDHGB1, CYB5R3, VCL, SYNM, DCD, NME2, RAC1, ANXA5, SERPINB5, CNDP2, ALDOC, H2BC13, FGB, BLMH, FN1, KRT28, COL18A1, PRELP, TUBB3, PSMB3, ASPRV1, KRT75, SEC61A1, PRDX1, CTSC, ILK, NUCB1, CASP14, KRT6C, VDAC2, CAPNS1, DSTN, KRT25, CALML3, VDAC1, FHAD1, TUBA1B, PARK7, NIBAN2, H1-2, GNA12, PKP3, KRT8, ENO1, LCP1, HSPE1, GNAS, LDHB, H2BC5, EEF2, KRT10, MDH1, KRT2, CANX, PSAT1, KRT15, KRT12, TUBA1C, DNM2, ATP1A1, ACAA2, FMOD, PHGDH, FBLN1, HNRNPA1, ACTB, CFD, ITIH4, RYR1, ENO3, KRT72, LMNA, GRHPR, SOD1, CALML5, MYL12A, GPNMB, TUBA3C, RPLP2, KRT18, SLC4A1, DBI, CLU, SPTB, ACTN3, TAGLN2, PPP1CB, EEF2K, CNN1, HSPA9, PLS1, INA, PSME2, TGFBI, NDC80, HSPA6, KRT9, DSC1, ABHD14B, SERPINB3, SERBP1, HBG2, SERPINF1, PPM1A, HIBCH, SFN, ACTBL2, PKLR, KRT16, HNRNPL, RAB5B, ST13, SERPINB6, SBSN, CCT7, ITGB1, EIF4A2, ATP5F1A, RAB1B, RPS13, CFAP47, APRT, HADHA, EIF4A1, FABP4, COL6A3, RP1, EIF3F, HSPA1B, GDI1, ACO2, KRT84, CAT, MARF1, ATP6V1B2, VIM, CLYBL, CBR3, SERPINA1, DNPH1, ZNF571, RO60, ERO1A, EZR, KRT3, TUBB6, DSCAML1, YWHAZ, CIRBP, GSTM3, POLG, CLTCL1, GNAI3, ENO2, IRAG2, VCP, PPP2R1A, USP5, KRT76, KPNB1, KRT80, KRT73, PACSIN2, HNRNPR, RAB21, PRPH, COL6A1, TUBA4A, PPA2, SERPINB12, CCT2, UQCRC2, UBA1, TUBB2A, KRT78, TPM2, S100A4, ACTA1, COPA, HSP90AB1, MFAP4, CLIC1, GLUD2, MYL6, TKT, ITIH1, APOH, TUBB, YWHAE, PLS3, H1-4, RPS2, ALB, CTNND1, RPS12, PYGB, TXN, ATP5PB, MSN, FLNC, GNB4, CALR, GNAL, ATP4A, DSC3, CEP290, ACAT2, RAB14, LASP1, SETD4, FBN1, PTBP1, PML, KRT6B, GNAI2, APOA1, KRTDAP, HSP90AA1, GFAP, CA2, POSTN, PCMT1, PLEC, QDPR, HSP90B1, HPX, HBD, PGM2, ARPC2, HSPA5, FSCN1, MYH9, DES, CLTC, RAB10, CDC42, P4HB, FGA, ARF4, FGG, RNH1, MDH2, GPI, RPN2, SPTA1, GLO1, KRT6A, PRKDC, KRT79, S100A9, PPL, NEFH, PRDX2, FLNA, COL6A2, C3, ARF1, KRT20, CFH, PCDHB16, KRT222, ATP5F1B, UBB, LPP, TUBA8, ANXA4, CAVIN1, SPTBN1, TPM4, CALM2, PKP1, ACADVL, SNRPB, TPSB2, XRCC6, C4A, APOB, S100A16, CAST, COL1A2, ARPC3, YWHAG, BLVRB, ACTC1, S100A7A, CKMT1B, CKB, AOC3, CA1, KRT4, SNRPE, TUBA3E, PEBP1, NDUFS1, ACTN1, MTHFD1, F13A1, OGN, RPS10, DDX1, KRT24, PRKAG1, HSPB1, PPIA, HSPA8, ATP6V1A, GNL1, ITPR2, RAD23B, SELENBP1, CAPZB, PTGS1, CPNE5, RAB6B, C4B, EEF1A1, HP, TRAF5, DYNC1H1, GBE1, HK1, HBE1, JUP, KRT7, ALDOA, ITPR1, ATP1A2, RPS16, FASN, KRT17, LRRC47, KIF25, KRT71, YWHAQ, IQGAP1, DRP2, NCOR2, HDHD2, S100A11, RPS5, ATP1A4, FLG, GSTP1, DECR1, VAT1, LAMA3, AP3D1, SDHA, CCT6A, KRT27, YWHAH, SKA1, GSN, GNAI1, RPSA, YWHAB, CAV1, HNRNPK, SHROOM3, ARF5, ABI3BP, APOA2, DPT, HNRNPF, SPTAN1, KRT14, BGN, COL3A1, TPI1, TUBB4B, HAL, PPP2CA, TRIM29, GSDMA, HADH, PPP1CC, VPS35, ACTN2, HBA1, FBLN2, CCT3, SFPQ, CTNNB1, GAPDH, SERPINC1, PRDX5, ACADS, CAP1, DDX39A
